Paper: PMC7817543
Source: Rummagene, which extracts columns of genes from supplementary tables. Genes are given as human symbols even where the study used another organism, and not in the table's order.

Column: Table_3.docx-0-gene
Caption: relative mRNA expression of genes among groups. The primer sequences used are listed in **Supplementary Table S3**  Click here for additional data file
Genes (7): EGFR GAPDH FOXM1 AREG CCN1 NUSAP1 YAP1
